Gene lists read by software from the paper's tables and supplementary files (Rummagene). Names were converted to human gene symbols, whatever the organism studied; row order is not kept.

Genes (7): BTNL2, HLA-DRB1, PPP1CB, SP1, SP2, SP3, SP4
Column: 12859_2015_Article_548.nxml--Unnamed_0
Caption: the disulfide bridge prediction. An overview of the validation tests is given in Table **1**  Overview of the validation data sets used in this workSP1SP2SP3SP4MPSS1SS2

Paper: PMC4403899
